Gene lists read by software from the paper's tables and supplementary files (Rummagene). Names were converted to human gene symbols, whatever the organism studied; row order is not kept.

Genes (755): AANAT, ABCC2, ABHD5, ABR, ACE, ACE2, ACLY, ACP6, ACY1, ADA, ADAP1, ADCY1, ADCY10, ADCY2, ADCY3, ADCY5, ADCY6, ADCY7, ADCYAP1, ADCYAP1R1, ADD1, ADD2, ADD3, ADM, ADORA1, ADORA2B, ADRA1A, ADRA1B, ADRA2A, ADRA2B, ADRA2C, ADRB2, ADRB3, AFAP1, AGAP2, AGRP, AGT, AGTR1, AGTR2, AGTRAP, AHCYL1, AKAP1, AKAP10, AKAP11, AKAP12, AKAP14, AKAP3, AKAP4, AKAP5, AKAP6, AKAP7, AKAP9, ALG10B, ALOX12B, ANKS1B, ANXA1, ANXA7, AP3B1, AP3B2, AP3D1, AP3S1, AP3S2, ARCN1, ARF1, ARF3, ARF6, ARFGAP1, ARFGEF1, ARFGEF2, ARFIP1, ARFIP2, ARFRP1, ARHGAP24, ARHGEF1, ARHGEF11, ARHGEF12, ARHGEF18, ARR3, ARRB1, ARRB2, ASAP3, ASCL2, ASIP, ASPH, ATP1A1, ATP1B1, ATP1B2, ATP2B1, ATP6V0A2, ATP6V0C, ATRNL1, ATXN10, AVP, AVPR1A, AVPR1B, AVPR2, BANK1, BDKRB1, BDKRB2, C5AR1, CA8, CABP1, CABP2, CACNA1A, CACNA1B, CACNA1C, CACNA1H, CACNA1S, CACNB1, CACNB2, CACNB3, CADPS2, CALB1, CALCA, CALCR, CALCRL, CALD1, CALM1, CALM2, CALM3, CALY, CAMK1, CAMK2G, CAMKK2, CAPN2, CAPNS2, CASR, CCK, CCKAR, CCKBR, CD200, CD200R1, CD34, CETN1, CFTR, CGA, CGB5, CHAT, CHRM1, CHRM2, CHRM3, CHRNA7, CHST4, CHST9, CLCN3, CLIC6, CMA1, CNGA2, CNN1, CNP, CNR1, CNR2, COL25A1, COPA, COPB1, COPB2, COPE, COPG1, COPG2, COPZ1, COPZ2, CORT, CRCP, CRH, CRHBP, CRHR1, CRHR2, CSNK1D, CSNK1G1, CSNK1G2, CSNK1G3, CXCL1, CXCL2, CXCL3, CXCL5, CXCL6, CXCR1, CXCR2, CYTH1, CYTH2, CYTH3, CYTIP, DCAF1, DLX3, DNAJB4, DNAJC14, DNAJC5, DNM3, DPH3, DRD1, DRD2, DRD3, DRD4, DRD5, ECE1, EDN1, EDN2, EDN3, EDNRA, EDNRB, EIF2B1, ENPEP, ENTPD5, EPB41L1, EPB41L2, EXOC1, EXOC2, EXOC3, EXOC5, EXOC6B, EZR, FAT1, FBLIM1, FERMT2, FFAR1, FFAR2, FGF10, FGF13, FKBP1A, FKBP1B, FKBP2, FLG, FLNA, FLNB, FNDC5, FOXE1, FPR1, FRMD4B, FRYL, FSHB, FSHR, FSIP1, FSIP2, FXYD1, FXYD2, FXYD7, GABARAPL1, GABBR2, GABRA1, GABRA4, GABRB1, GABRB2, GABRB3, GABRG2, GABRR1, GABRR2, GAP43, GAS2, GAST, GCG, GCGR, GCNT1, GDE1, GFPT1, GHRH, GHRHR, GHRL, GHSR, GJA1, GJA3, GJA5, GJB1, GJB2, GJB6, GLP1R, GLP2R, GLRX2, GNA11, GNA12, GNA13, GNA14, GNA15, GNAI1, GNAI2, GNAI3, GNAO1, GNAQ, GNAS, GNAT1, GNAZ, GNB1, GNB2, GNB3, GNB4, GNB5, GNG10, GNG11, GNG12, GNG13, GNG2, GNG3, GNG4, GNG5, GNG7, GNGT1, GNMT, GNRH1, GNRHR, GP1BB, GP9, GPM6A, GPR17, GPR26, GPR50, GPRASP2, GPSM2, GPSM3, GRIA1, GRIA2, GRIA3, GRIA4, GRIK1, GRIP2, GRK1, GRK2, GRK3, GRK4, GRK5, GRK6, GRM1, GRM2, GRM3, GRM4, GRM5, GRM6, GRM7, GRP, GRPR, GUCA1A, GUCA1B, GUCA2A, GUCA2B, GUCY2C, GUCY2D, GUCY2F, HCRT, HCRTR1, HCRTR2, HLA-DRB3, HMGCR, HMGN1, HMGN2, HNRNPA0, HOMER1, HOMER2, HOMER3, HPCA, HRC, HRH2, HRH4, HTR1A, HTR1B, HTR1D, HTR2A, HTR2B, HTR4, HTR6, HTR7, IAPP, IL1RAPL1, IMPA1, INSIG1, INSIG2, IPCEF1, IQCB1, IRAG1, ITCH, ITPKA, ITPKB, ITPR1, ITPR2, ITPR3, ITPRIP, KCNE1, KCNE2, KCNE4, KCNH2, KCNJ1, KCNJ3, KCNJ5, KCNJ6, KCNJ9, KCNN2, KCNN4, KCNQ1, KCNQ2, KCNQ3, KCNQ4, KCNQ5, KDELR1, KEL, KLHL3, LHB, LHCGR, LMNA, LMNB1, LNX2, LPAR1, LPAR2, LPAR3, LTB4R, MAFA, MARCKS, MAS1, MC1R, MC2R, MC3R, MC4R, MC5R, MCHR2, MEP1A, MEP1B, MIP, MLN, MLNR, MME, MRFAP1L1, MRGPRX2, MRPL28, MRPL4, MT-CO3, MTNR1A, MTNR1B, MTUS1, MX1, MYF6, MYLK, MYO9B, NAGA, NARF, NBEA, NCS1, NDUFB10, NDUFS6, NDUFS7, NEUROD1, NF2, NGB, NHERF1, NHERF2, NHERF4, NIPSNAP1, NLN, NMT1, NOS1AP, NOS3, NOSIP, NOSTRIN, NPFF, NPFFR1, NPFFR2, NPPB, NPPC, NPR1, NPR2, NPR3, NPY, NPY1R, NPY2R, NPY5R, NR6A1, NRDC, NRGN, NTS, NTSR1, NTSR2, NUCB1, NUMA1, NUMB, OCLN, OGG1, OPN4, OPRD1, OPRK1, OPRL1, OPRM1, ORAI1, OSTM1, OXT, OXTR, P2RX1, P2RX2, P2RX3, P2RY1, P2RY12, PA2G4, PALM2AKAP2, PAM, PBRM1, PCNT, PCP4, PCSK1, PCSK1N, PCSK2, PCSK6, PDC, PDCL, PDE1A, PDE4B, PDE4D, PDE4DIP, PDE5A, PDE6H, PDIA6, PDLIM5, PDP2, PDX1, PDYN, PDZK1, PGRMC1, PHKA1, PHKG1, PHKG2, PI4K2B, PICK1, PIK3CB, PITPNC1, PLCB1, PLCB2, PLCB3, PLCD1, PLEKHA8, PLIN1, PLIN2, PLPP1, PLXNB2, PMCH, PNOC, PODXL, POLR3H, POMC, PON2, PPEF1, PPEF2, PPM1A, PPM1G, PPP1R14A, PPP1R9B, PPY, PRCP, PREP, PRKACA, PRKAR1A, PRKAR1B, PRKAR2A, PRKAR2B, PRKCA, PRKCB, PRKCD, PRKCE, PRKCG, PRKG1, PRKG2, PRKX, PRLH, PRLHR, PTAFR, PTGDR, PTGIR, PTGS1, PTH, PTH1R, PTH2, PTH2R, PTHLH, PTPRU, PTS, PYY, RAB32, RALA, RALB, RALBP1, RALGPS1, RAMP1, RAMP2, RAMP3, RASA2, RASD1, RASGRP3, RASSF9, RCOR2, RCVRN, RDH5, RDX, REPS1, RGL4, RGR, RGS10, RGS11, RGS12, RGS13, RGS14, RGS16, RGS17, RGS18, RGS19, RGS2, RGS20, RGS4, RGS5, RGS6, RGS7, RGS9, RGS9BP, RHO, RIC8A, RIC8B, RIPK4, RLBP1, RNASE6, ROPN1, ROPN1B, ROPN1L, RPL10, RPLP2, RPS19, RPS19BP1, RPS9, RRAD, RREB1, RSBN1, RYR1, RYR2, RYR3, S100A10, S1PR1, S1PR2, S1PR3, S1PR4, S1PR5, SACM1L, SAG, SCAP, SCARB2, SCG5, SCHIP1, SCN8A, SCT, SCTR, SCYL3, SDCBP, SEPTIN3, SERGEF, SGSM3, SI, SIGLEC10, SIGMAR1, SLC15A1, SLC15A2, SLC17A1, SLC1A1, SLC1A6, SLC22A11, SLC22A12, SLC22A3, SLC22A4, SLC22A5, SLC22A9, SLC25A11, SLC26A3, SLC26A6, SLC2A2, SLC30A3, SLC4A7, SLC4A8, SLC50A1, SLC6A3, SLC6A9, SLC9A3, SLC9A5, SLC9A6, SLCO1A2, SLCO1C1, SLCO3A1, SNCA, SNCB, SNX13, SOX4, SPA17, SPAG1, SPR, SRI, SRY, SST, SSTR1, SSTR2, SSTR3, SSTR4, SSTR5, STARD13, STMN1, STMN2, STOML3, SUN1, SUPV3L1, SYN2, SYN3, SYT6, TACC3, TAMALIN, TBC1D10A, TBXA2R, TIAM1, TMED2, TMEM33, TMEM8B, TNS1, TOR1A, TOR1AIP1, TOR1AIP2, TOR1B, TRAK2, TRDN, TRH, TRHR, TRPC1, TRPC3, TRPC4, TRPC5, TRPC6, TRPC7, TRPM2, TRPM6, TRPM7, TRPV1, TRPV2, TRPV5, TRPV6, TSHB, TSHR, TSN, TSNAX, TSNAXIP1, TTC1, TUBGCP2, TUBGCP3, TXNDC17, TXNRD1, UCN, UCN3, UHMK1, URB2, VIP, VIPR1, VIPR2, VPS26B, VPS29, VPS35, WDR74, XK, ZNF208, ZNF239, ZNF496, ZNF585B, ZNF709
Column: pone.0078919.s003.xlsx-modules_union_4_datasets-Unnamed_18

Paper: PMC3827084 (part 8 of 8)
